Paper: PMC7527228
Source: Rummagene, which extracts columns of genes from supplementary tables. Genes are given as human symbols even where the study used another organism, and not in the table's order.

Column: aaz3849_Data_file_S2.xlsx-DEG_p_0_3-Gene
Caption: aaz3849_Data_file_S2.xlsx
Genes (95): JAML, IFITM2, BPI, H2AC6, RIPOR2, FCGR3B, TUBA4A, TREML1, F13A1, PTPRC, GP9, S100A4, ELANE, CSF3R, MYL9, CAVIN2, MAX, PPDPF, TOMM7, CLU, DEFA1B, DEFA1, RAP1B, CMIP, RPL19, ILK, DEFA4, SP100, FERMT3, CALM3, IL32, HBB, CTDSPL, CTSS, PARVB, SORL1, HBA2, HCLS1, PF4V1, CD74, SYNE2, GNG11, DNMT3A, ITGA2B, PRKAR2B, PPBP, OST4, COL6A3, GPX1, TUBA1C, FAU, RPL7, WNK1, TSC22D1, PDLIM1, SMCHD1, DEFA3, NRGN, BTG1, S100A11, ACRBP, TUBB1, TXNIP, LIMS1, SPARC, FCN1, FCGR3A, BEX3, GNLY, TNFRSF1B, ITGB3, CD48, MPO, SNX27, HBA1, MTURN, ODC1, RPS26, TPM1, GRAP2, RPL13A, PRRG3, SMOX, GP1BA, AHNAK, LTF, PF4, CXCR2, CD52, AZU1, NCOR2, RPS7, RUFY1, PNRC1, VCL

Column: aaz3849_Data_file_S2.xlsx-Cluster0-Unnamed_0
Caption: aaz3849_Data_file_S2.xlsx
Genes (35): JAML, PTPRC, FCGR3B, AHNAK, WNK1, FCN1, RPL7, S100A4, TXNIP, NCOR2, CD52, CD74, SORL1, TNFRSF1B, CD48, CTSS, SYNE2, BTG1, RIPOR2, S100A11, RPS7, SMCHD1, IL32, CXCR2, FCGR3A, GNLY, RPS26, IFITM2, TOMM7, HCLS1, CSF3R, PNRC1, FAU, RPL13A, RPL19

Column: aaz3849_Data_file_S2.xlsx-Cluster1-Unnamed_0
Caption: aaz3849_Data_file_S2.xlsx
Genes (60): GP9, DNMT3A, DEFA4, RAP1B, SPARC, SMOX, ODC1, BEX3, ELANE, LIMS1, VCL, LTF, PF4, ACRBP, HBA1, COL6A3, PPBP, DEFA3, GRAP2, NRGN, MAX, H2AC6, CMIP, DEFA1B, TUBA1C, ILK, TSC22D1, TUBA4A, ITGA2B, AZU1, FERMT3, SP100, CALM3, ITGB3, CLU, BPI, TUBB1, MTURN, TREML1, GP1BA, PRKAR2B, GNG11, PRRG3, HBB, SNX27, PDLIM1, RUFY1, HBA2, F13A1, PARVB, CTDSPL, OST4, PPDPF, DEFA1, CAVIN2, TPM1, GPX1, PF4V1, MYL9, MPO
